Paper: PMC7057775
Gene lists read by software from the paper's tables and supplementary files (Rummagene). Names were converted to human gene symbols, whatever the organism studied; row order is not kept.

Column: mmr-21-04-1897.nxml--Gene
Caption: forward and reverse primer pairs were designed for each gene and are listed in **Table I**  Primer sequences used for reverse transcription-quantitative PCR amplification and the conditionsAFPGCM1LAIR2PTENBCL2TFMT1GEGFRVEGFTUBB1GAPDH
Genes (11): AFP BCL2 EGFR GAPDH GCM1 LAIR2 MT1G PTEN TF TUBB1 VEGFA
